Paper: PMC8519939 (part 1 of 6)
Source: Rummagene, which extracts columns of genes from supplementary tables. Genes are given as human symbols even where the study used another organism, and not in the table's order.

Column: 41525_2021_248_MOESM5_ESM.xlsx-CORDENONSI_YAP_CONSERVED_SIGNAT-Ensemble_gene_ID; 41525_2021_248_MOESM5_ESM.xlsx-CORDENONSI_YAP_CONSERVED_SIGNAT-Gene_name
Caption: sets comprised of up- or down-regulated genes in Cluster 2, Cluster 3, and Cluster **4**  Supplementary Data 4
Genes (57): FSTL1 HEXB ITGB5 FSCN1 STMN1 AGFG2 LHFPL6 CDKN2C THBS1 GADD45B BIRC5 GAS6 COL4A3 NDRG1 PMP22 CAVIN2 SLIT2 SHCBP1 SGK1 DAB2 CCN1 PHGDH TGM2 TSPAN3 SCHIP1 FLNA TNS1 MDFIC SH2D4A DUT SERPINE1 CRIM1 CCN2 DUSP1 FGF2 DDAH1 TNNT2 EMP2 PDLIM2 TK1 ASAP1 TGFB2 MARCKS HMMR ECT2 ITGB2 CENPF BICC1 DLC1 TOP2A AMOTL2 ETV5 GGH GLS ANKRD1 CDC20 AXL

Column: 41525_2021_248_MOESM5_ESM.xlsx-P53_DN_V1_DN-Ensemble_gene_ID; 41525_2021_248_MOESM5_ESM.xlsx-P53_DN_V1_DN-Gene_name
Caption: sets comprised of up- or down-regulated genes in Cluster 2, Cluster 3, and Cluster **4**  Supplementary Data 4
Genes (173): CPS1 STAT4 GAS7 MYOM2 THBD ST3GAL6 ARMC2 IGFBP7 ECM1 MTUS1 LY96 DDX3Y L1CAM AKR1B1 PTPRM SGK1 KCNJ8 GPNMB FRMD4B VGF HOXD8 PRAME NRCAM NDN FAS TRIM38 CTSL ADA STAT6 PDE1A FDXR CA2 SLC6A15 TRIM22 GREB1 PTPN13 ADAM23 TSPAN7 RGS20 GFRA1 GPRC5B ADRA2C NCALD OAS1 SLC26A4 KCNAB2 SLC24A5 TDRD3 ALDH1A1 ZNF516 HOXB2 DOCK2 BASP1 ZFYVE16 CHL1 BCL2A1 CYP27A1 QPCT SPART CTSK OCA2 RHOQ TM4SF4 SOX4 SLC26A2 CXCL1 NSG1 CDKN1A MYO5A NR4A1 FABP5 SLC39A6 EPB41L3 PLCB4 TNS2 RXYLT1 FGG GAMT DDB2 GBA1 APOC1 GLS VLDLR GPR143 ITGA4 PLXNC1 KANK1 PDE4B HMOX1 MGLL NAV3 MITF NINJ1 FBLN5 CDH19 BAX VCAN RASSF2 TNFSF9 TFPI2 NR4A3 CHGA BTG2 HSPA2 CBX4 GPR137B ST3GAL5 NAMPT NID1 ADCY1 CTSZ FXYD2 GSDME PLIN2 BCHE ALX1 GLDC SPP1 ARHGEF10 CA12 CDH1 IFFO1 RUNX3 PLA2G4A STOM NEFM QTGAL CYFIP2 IFI16 RENBP VPS41 NALF2 LAMA1 MIA NEFL ACTA2 IL1R1 ST8SIA1 RPS4Y1 GRAMD1B ESM1 SRGN ABCC2 PMEL NRP2 RAD51C SLC16A4 LYRM9 CPVL SLC19A2 IGFBP2 UGT2B7 CRYAB CASP1 FGB HSPA12A MMP7 ELOVL2 CD1D MLANA FAM50B KBTBD11 VIM CFI PPM1D ACADS ITK SOCS3 BEX4 ARNT2 LAT GAL3ST1 HGD

Column: 41525_2021_248_MOESM5_ESM.xlsx-MEK_UP_V1_UP-Ensemble_gene_ID
Caption: sets comprised of up- or down-regulated genes in Cluster 2, Cluster 3, and Cluster **4**  Supplementary Data 4
Genes (189): ASPH MICAL2 CLDN9 RAB8B SCAMP4 RFTN1 EDN1 AQP3 EGLN3 ADGRL2 PTMS CLDN4 GNE GABBR2 PRKCH EPHA2 MEF2C AKR1C3 NUMB PTOV1 GPX2 MAP3K9 PTPRE S100A6 IL4R SLC6A6 LOXL1 KRT81 RAI14 CRLF1 THEM6 CCNJL GAL PTPRU LIMCH1 PCDH1 GUCY1B1 LRP8 ARRB1 PTK7 LHFPL6 SGPP1 SCCPDH GOLM1 LGALSL TBC1D8 AKR1C2 SH3GLB2 SPAG1 UPK1A GCNT1 CLMN SIX2 NT5DC2 ALDH1A3 SLC2A6 BMP7 PARM1 ARHGDIB PLPP1 TMPRSS4 PPARG SLC12A2 MXRA7 MYO5A L1CAM GRAMD2B ETV5 PCDH9 CRAT SORL1 EHBP1L1 PDLIM7 DUSP4 INAVA CAPN2 KRT7 PLAU LAMC1 SLC2A10 ANGPTL4 MPZL2 PDK4 F2RL1 KCNN4 TTC9 BACE2 SEPTIN10 FLVCR2 COTL1 SLC9A6 CDC42BPB CYP1A1 NPC2 PACSIN3 PACS1 UPK3B DBNDD1 ERO1A B3GNT3 CUEDC1 ABCC3 SPTLC2 EPHA1 TRIM29 EPAS1 NME4 PPP1R13B CEACAM6 TP53I11 CSGALNACT1 FOSL1 TNS3 SPTBN2 AREL1 TNFRSF21 OTULINL CAMK2N1 EFHD2 ULBP2 ALDH4A1 ANOS1 CEMIP CYP1B1 ENO2 SLC7A11 CAPN5 ATXN1 EPHX1 TGFBI BCAM SGCE ST3GAL4 VASP CXCR4 TNFAIP8 CHST11 KLF4 CORO1A ACSL1 SDCBP ABCG1 RAB5C CBLB ABCC4 C1orf115 ZFTA FHL1 NT5C2 ALDH3A1 TNFRSF11B NEDD9 GPX3 IGF2BP2 ADM PTGER4 STRN4 AKR1B10 BCL3 FGFR3 LRP5 COL5A2 CHKA FGB UPK2 MAOA MYO1D PKIA S100P ITGB4 GALNT12 OPN3 TIMP2 TGFB1I1 APOD CXADR GDF15 AGAP1 PEG10 POR VWA1 SAMD4A TUBB2A CADPS2 ELL2 ARL4C FERMT2 MALL FADS2

Column: 41525_2021_248_MOESM5_ESM.xlsx-MEK_UP_V1_UP-Gene_name
Caption: sets comprised of up- or down-regulated genes in Cluster 2, Cluster 3, and Cluster **4**  Supplementary Data 4
Genes (188): KRT81 FOSL1 IL4R ABCG1 ABCC3 PDK4 SGPP1 EPHA2 SPTLC2 FERMT2 BMP7 MALL PTPRE L1CAM CEACAM6 RAB5C ADM TRIM29 LOXL1 ABCC4 GPX3 FGFR3 CLDN9 SAMD4A PDLIM7 COL5A2 EPHA1 VASP GNE CBLB ALDH4A1 GOLM1 GAL PRKCH EDN1 PTGER4 ANGPTL4 MYO5A PACS1 MICAL2 CUEDC1 EHBP1L1 GRAMD2B AREL1 CAMK2N1 ENO2 KRT7 AGAP1 SPTBN2 TNFRSF21 COTL1 EPAS1 SH3GLB2 SDCBP TGFBI PPARG GABBR2 TNS3 NPC2 PCDH1 NT5DC2 ATXN1 CCNJL GUCY1B1 ARHGDIB RAB8B TGFB1I1 CYP1B1 IGF2BP2 AKR1C2 SLC2A10 TMPRSS4 TUBB2A PEG10 ADGRL2 SLC2A6 EFHD2 UPK1A AKR1B10 KCNN4 FGB ST3GAL4 MPZL2 SLC12A2 ALDH1A3 ZFTA LIMCH1 CHKA NT5C2 GALNT12 TNFRSF11B CAPN2 PACSIN3 INAVA TTC9 VWA1 ANOS1 ELL2 RAI14 MYO1D ACSL1 ALDH3A1 SLC6A6 CDC42BPB CAPN5 B3GNT3 PCDH9 CRLF1 GPX2 SIX2 CADPS2 FHL1 CYP1A1 CHST11 C1orf115 S100A6 RFTN1 SCAMP4 SLC9A6 MXRA7 ETV5 FLVCR2 GCNT1 LRP5 POR STRN4 APOD PLAU CEMIP PKIA KLF4 DUSP4 LAMC1 GDF15 PTMS TP53I11 NUMB PLPP1 CXADR OTULINL CRAT MAOA TIMP2 EPHX1 ARL4C EGLN3 NEDD9 ERO1A PTK7 CXCR4 LRP8 LHFPL6 F2RL1 CORO1A AQP3 TBC1D8 FADS2 MAP3K9 PPP1R13B SPAG1 SCCPDH LGALSL PTPRU SGCE CLMN BACE2 CSGALNACT1 PTOV1 MEF2C S100P ULBP2 SLC7A11 ARRB1 PARM1 AKR1C3 OPN3 TNFAIP8 BCAM CLDN4 UPK3B BCL3 ASPH THEM6 SORL1 ITGB4 NME4 UPK2 DBNDD1

Column: 41525_2021_248_MOESM5_ESM.xlsx-KRAS_KIDNEY_UP_V1_UP-Ensemble_gene_ID; 41525_2021_248_MOESM5_ESM.xlsx-KRAS_KIDNEY_UP_V1_UP-Gene_name
Caption: sets comprised of up- or down-regulated genes in Cluster 2, Cluster 3, and Cluster **4**  Supplementary Data 4
Genes (138): MAP7 CRTAM TMT1A MAFB SLC12A3 TMOD1 GPR19 LIMCH1 EPB41L3 NEFL SCN2A CRYAB NRXN1 ANK3 GRM5 NEBL PCDH9 DLGAP2 PMP2 NSG2 SNAP91 CHGB ALDH1A1 ASPA NAP1L2 SCN1B PLSCR4 HEY1 SERPINI1 LMO3 GPRC5B GRIA2 GHRH GPNMB NUDT11 TSPAN7 WIF1 ETV1 PEG3 GABRR2 GABRB1 GCGR RNLS NRN1 AK5 WSCD1 ADCY1 ESRRG NOL4 NRCAM MEF2C GRIK2 CALB1 RCAN2 CPE RTN1 SFRP1 CP SV2B NSG1 TMEM100 GAP43 CFAP69 CDK5R1 GPR37 PLCL1 SYT1 MMP27 SMR3A PECAM1 DYNC1I1 ITGBL1 KCNA5 KIT ARPP21 GABRA1 ZNF536 SNAP25 NMNAT2 TRIB2 SORBS1 SPARCL1 SIGLEC15 MPZL2 SOBP HPCAL4 SORL1 ATP1A2 CHGA SLC1A3 SLC6A1 SLC12A5 CPEB3 SCG3 GLDC SLC6A15 TRIM2 GPM6A RAPGEF4 EMP1 DUSP6 MAGEH1 DNM3 TRIM9 PCP4 FZD3 ANK2 GAD1 TRIL PLCB1 CRYM TUBB4A NME5 XK PLP1 PNMA2 DDX6 SELENOP ST3GAL6 VIPR2 FGF9 KIF5C TCEAL2 KCNJ8 AQP4 NDN SATB1 CA2 SCG5 CAB39L RELN RIT2 GATM CCND2 ERC2 A2M GABRA5 PELI2

Column: 41525_2021_248_MOESM5_ESM.xlsx-KRAS_LUNG_BREAST_UP_V1_UP-Ensemble_gene_ID; 41525_2021_248_MOESM5_ESM.xlsx-KRAS_LUNG_BREAST_UP_V1_UP-Gene_name
Caption: sets comprised of up- or down-regulated genes in Cluster 2, Cluster 3, and Cluster **4**  Supplementary Data 4
Genes (138): SPRY2 AMELY RBP4 HPN AKT2 CXCL1 CALB1 GPR4 MMP1 HSD17B2 RETN CCR6 SLC25A31 SHOX SPINK1 KCNC1 OSGIN1 FCRL2 NRL INHBA MYH2 ITGA2 GFI1 RNASE1 GULP1 GRP CLPS CXCL5 CRCT1 MMP9 FNDC8 CXCL2 SNAP25 ADAM19 ANGPTL4 TFDP3 HBEGF SLCO5A1 CD247 IFNA8 STC1 TNFSF15 DHRS9 PPBP LAT2 CSF2 LILRA6 PTPRR TAAR5 DNAH9 TRAF1 CXCL8 RPS4Y1 GLRX ADAM8 RBMXL2 NR1H4 ADAMTS6 PRDM1 TERT G0S2 ESM1 NELL2 LIF CTNNA2 OSBP2 CCDC181 IL1R2 IGFBP3 KCNK15 NAV3 KIF5A HOXD11 ATG10 HSD11B1 KIAA1549L MMP10 FAM174B GYPC MGLL TSPY1 GABRA3 ITPKA GBA3 IL23A BMP6 CCL20 TAGLN3 ETS1 ST3GAL6 HAS2 CLSTN2 SLCO4A1 CEACAM3 TSPAN1 DOCK4 ID2 OR2B6 KCNC2 ZP4 PRY CHRNA2 CMKLR1 PDCD1LG2 SCG5 ZNF639 POLM TNFAIP3 CSF3 KRT34 TTC22 ISG20 SNAP91 CDSN CXCL3 PTGS2 SH2D2A LDB3 IL33R PRSS3 KCNJ14 A2M NDOR1 CD37 SEMA3B IL37 IL13RA2 KIF5C BIRC3 NPPB PDE2A PRL NALF2 TBX3 MKRN3 SMPX CD1A RELN

Column: 41525_2021_248_MOESM5_ESM.xlsx-EGFR_UP_V1_UP-Ensemble_gene_ID; 41525_2021_248_MOESM5_ESM.xlsx-EGFR_UP_V1_UP-Gene_name
Caption: sets comprised of up- or down-regulated genes in Cluster 2, Cluster 3, and Cluster **4**  Supplementary Data 4
Genes (189): CADPS2 MAOA SPAG1 PDE4B PCDH9 CTNNAL1 JUNB ATXN1 ITGA3 ARID5B GLRX PTPRE CLDN1 TNNT1 BACE2 SMCO4 ETS2 SUSD6 ARNT2 AKAP12 IDO1 WNT5A CRISPLD2 SLCO2A1 IL1R1 FNDC3B SDCBP PDLIM7 CEMIP SCCPDH ETHE1 EDN1 ELK3 EPAS1 CAPN2 SEPTIN10 CXADR ENPP1 SNX16 EXT1 TGFB2 MPZL2 KRT7 PHLDA1 CARMIL1 SOCS2 MAP3K5 IFIT3 KRT81 GCLM GBP2 S100A8 CCDC68 CSGALNACT1 LOXL2 PAPSS2 LRP8 HBEGF FHOD1 ACTG2 CCN2 IMPA1 EGLN3 NT5C2 CBLB GABBR2 TBC1D8 SGMS1 MALL TMEM121 FGFR3 KTN1 ITGB6 SAT1 SQOR EGFR MGAT4A ARFGAP3 FADS3 CYP1B1 HOMER1 ISG20 GRAMD2B APOBEC3B FGG SOWAHC TUBB2A CCL2 SEL1L3 IGF2BP2 P2RY6 MMP10 HSPA2 F2RL1 GJA1 RND1 VAV3 NFKB2 RGS16 PGM3 SNAPC1 DRC9 DUSP5 SEC23A CEACAM6 TNS3 BMP7 MGLL S100A9 FERMT2 ALAS1 NFIL3 TAF1A COL5A2 PMAIP1 COTL1 INHBA CASP7 RNF19A IL15RA GK ATF3 TNFAIP8 ITGA2 HK2 CYP27B1 PLAGL1 SLC7A11 MAP2K4 SAMD4A LHFPL2 TNFRSF11B SGPP1 LPAR6 AOX1 KCNS3 AGO2 ABCC3 DUSP4 ASPH DUSP6 RAB27A TNFRSF21 ICAM1 ERO1A GAL CEBPD FGB RPS6KA3 SLC4A7 CCL22 TAP1 LPIN1 IL4R ZNF281 RHOQ LPP GK3 TMEM45A PIGA CCN1 IRF1 RCAN1 SLC9A6 DBNDD2 DRAM1 SPTLC2 PSMB9 ADM GCNT1 A2M GBP1 PSMB10 LIF ARAP2 S100P BCL3 HIVEP2 PLAC1 MBNL2 TCIM KLF4 ANGPTL4 TFPI ETV5 SLC12A2 WIPI1 ELL2 MMP1

Column: 41525_2021_248_MOESM5_ESM.xlsx-LEF1_UP_V1_DN-Ensemble_gene_ID; 41525_2021_248_MOESM5_ESM.xlsx-LEF1_UP_V1_DN-Gene_name
Caption: sets comprised of up- or down-regulated genes in Cluster 2, Cluster 3, and Cluster **4**  Supplementary Data 4
Genes (186): ERN2 CLEC2D FBXL15 PLAC8 DMXL2 RBP4 NME3 ALCAM SELENBP1 RRAGB EFHD1 NUDT6 DPP4 DYNC2LI1 EHMT2 CDX2 DPYSL3 PROS1 IL17RB ERAP2 PITX2 KCNQ1 MANBA GAREM1 C1orf115 CYP1B1 TMED3 MOCOS TPM1 RIGI MRNIP PLOD2 TCEAL1 AP1M2 ELF3 SLC6A20 MANSC1 FGFBP1 OLR1 ENTPD3 CPE FPGT BDH2 HCFC1R1 TRAF3IP2 RNF144A GALNT12 PAK1 SAMD9 CCN2 LIMCH1 RHOBTB2 BTN3A3 RAB27B SLC67A1 TMEM14A CYP26B1 SMPDL3A TNFSF15 KIT CDH17 GATA6 SH3GL2 DAPK1 SLC1A1 DIXDC1 PRSS1 KLRF1 TMEM144 PAPSS2 ID1 MARCHF2 TSPAN8 MLLT3 GSPT2 KCNV1 MYRIP HNF1B MEF2C MFGE8 PIAS3 SLC24A1 COCH TMEM135 GRB14 PRSS8 XK HERC6 AKR1C3 RABL6 FOXA1 CCL20 IL20RA CYP2J2 KIAA0319L PDGFC MXD3 TSPAN1 SEC31B OPN3 OAS1 USP18 SELENOP PF4 OSGEPL1 KDM5D ELL3 SULT1C2 TMEM53 MVP CTSH ATP2A1 ACSF2 RETREG1 TM4SF1 ID3 SCG5 ZNF711 ATP8A1 CXCL5 EHF PRR15L SLC44A4 OAS3 EFNB2 ALDH5A1 SORL1 NLRP2 DECR1 CXCL2 GDE1 SEMA3F PLSCR4 TNS3 MANEA ACSL5 AGR2 ATP1B1 PCP4 BDKRB2 PDGFRL ARB2A RAB26 LGR5 GSTM3 TLR3 TEX14 SACK1E NUDT18 TRPM4 SMAD4 SH3BGRL ENC1 HOXB13 VILL TMPRSS3 CFTR CNN3 S100A14 KLRC3 CPOX ANK3 RBM47 TFF1 MDFIC DISC1 CRYBG1 MTARC1 CAT IL18 ANKFY1 PDZK1IP1 KRT20 GDPD3 GALC PLLP C4BPB STAT4 IL33 TNNC1 NSUN6 CDK3 HAUS4 RAB25 RAC2 PTPN13

Column: 41525_2021_248_MOESM5_ESM.xlsx-MEL18_DN_V1_DN-Ensemble_gene_ID; 41525_2021_248_MOESM5_ESM.xlsx-MEL18_DN_V1_DN-Gene_name
Caption: sets comprised of up- or down-regulated genes in Cluster 2, Cluster 3, and Cluster **4**  Supplementary Data 4
Genes (146): PDLIM5 SERPINI1 PCDH8 DDC B3GAT1 IFIT1 CUX2 CRABP1 CA2 PHYH UBE2L6 GPD1L DIRAS3 MIA PDE7B COL9A3 PROM1 SCNN1A KANSL3 DLK1 CNMD IFI27 GULP1 VPS8 CLIP3 FRMD4B LY6E OAS1 EGR1 DMD EPHA3 TMEM176A SOX2 ID4 SOCS2 FOS BAALC DDX60 MAOB STON1 SELENOP BAG3 ZCCHC24 GLS2 IRF9 VAV3 CRIP1 TCAF1 MCTS1 GTF2I PLEKHA4 WFDC2 OSBPL10 ESRP1 A2M CREM SYT17 SLPI SLC16A4 IFIT2 SH3BGRL TSFM PENK ID2 ALDH6A1 KCNJ16 TENT5A PLCB1 IFITM1 DUSP2 SKAP2 PLGRKT TSPAN1 EGFL6 MAP7 ASIC2 RBP4 SMR3B GAS7 NDRG2 IFI6 IL1R1 AQP3 EYA4 OLFM4 PEG3 PDE4B SLC17A6 COL14A1 EPB41L3 CFAP20 SIM1 MAF PTER CCKAR GAS2 GTF2A1L PNMA8A ATXN3 CRABP2 RGS2 PIK3C2B HOXB13 C1orf54 TRAPPC6A NMNAT2 PLN NTS PKP2 FANCF TRIM2 AK1 CDH10 TCEAL2 PDE5A GPR137B UNC5C MVP CXCL14 TFAP2A DIO2 EFHD1 SEMA3E BLNK TMOD1 STK17B PID1 PCGF2 MPPED2 CDH22 PPARGC1A SNCAIP EBF2 BST2 SULF1 H4C8 DPYD PCP4 PRPF6 EEF1A2 JUP GNG7 DOK5 TMEM176B GPR88 APOE

Column: 41525_2021_248_MOESM5_ESM.xlsx-PTEN_DN_V1_DN-Ensemble_gene_ID
Caption: sets comprised of up- or down-regulated genes in Cluster 2, Cluster 3, and Cluster **4**  Supplementary Data 4
Genes (175): TAS2R10 CYP4F11 FOSL1 GALNT14 HLA-DPA1 NMRK2 HPCAL4 H4C4 RFTN1 NRN1 ACSBG2 CORO7 KRT81 MAGEC2 DEFA4 ACOX2 PTEN HMGCS1 DMP1 CXCR6 KRT23 SERPINB2 MRPL41 CAND2 KCNJ10 CHI3L1 ATG16L1 HS3ST1 MAMLD1 ADGRE5 SERPINB3 FGR FMNL1 FBXO17 EIF1AY TWIST1 CCT8L2 PON3 B4GALNT1 NEB FCN3 CHST7 HEYL PIK3C2G CLDN10 INPP4B DUOX2 NDST3 LCP1 SV2C ANKRD53 RBIS NPPB ADCYAP1R1 OPRM1 ZNF556 ATP8B3 MSX2 KCNIP1 SLC14A1 IFNA21 TGFA TPPP3 ITIH3 UGT8 CDH22 TNR SETD1A SLC5A4 SH3BGRL C1QTNF1 CHST10 FOLR3 CATSPERH XK IL19 FST UGT2B17 EMP3 PROX1 SUGCT KCNMB3 HAAO DGKB CAMK1D SV2B MATN3 CA6 COQ8B AGXT C4BPA ZNF132 PAH HMGN5 RLN2 KRT14 SCN10A GNG11 CDH10 CCDC68 ST8SIA3 ABCA6 SELL ALX3 BTBD18 CCL16 SERPINA10 TSPAN7 MC4R ANKRD34C SERPINE2 PSMB9 IL18RAP CDH11 LILRA6 TBX3 MLANA TMPRSS6 HOXB1 FARP2 ARL17B TLE6 P2RY14 IL17A ADAM2 ASIP NOL10 OLFM1 ZNF667 PRSS2 RSPH14 ATXN3L KCNJ4 CLDN14 HLA-DRA PRTN3 GPM6A SGCE HLA-DRB1 PYCARD WNT16 HLA-DQB1 MTUS2 CDO1 HLA-DPB1 GJA10 KLRD1 BMERB1 ULBP1 TBX1 KLHL28 CXCL11 CAMK1 RARRES1 CPLX2 VIM MINAR1 CCN6 DNASE1L2 CD3D IL33R LUM FJX1 B3GALT5 HLA-DMA PDC GABRB1 NR3C2 PTPRCAP PRKX SEMA4D PNMA3 LIN7A PRSS3 ETV5

Column: 41525_2021_248_MOESM5_ESM.xlsx-PTEN_DN_V1_DN-Gene_name
Caption: sets comprised of up- or down-regulated genes in Cluster 2, Cluster 3, and Cluster **4**  Supplementary Data 4
Genes (176): SCN10A SLC5A4 CDH11 KCNJ10 SV2B IL17A PRSS3 FBXO17 NMRK2 KRT14 TBX1 ALX3 C4BPA ZNF667 MLANA GABRB1 DGKB CLDN10 CDO1 CCT8L2 GPM6A HMGN5 TLE6 WNT16 CA6 ASIP LUM INPP4B MINAR1 VIM HLA-DPB1 HLA-DQB1 OLFM1 KCNIP1 HLA-DRB4 CATSPERH TBX3 PAH XK ETV5 HLA-DPA1 DNASE1L2 FJX1 LCP1 ANKRD53 EMP3 HLA-DMA ITIH3 NRN1 TMPRSS6 B4GALNT1 NR3C2 ARL17B SELL CAMK1 IL19 CXCL11 PTEN PTPRCAP ADGRE5 CLDN14 NOL10 OPRM1 MAMLD1 C1QTNF1 CHI3L1 KCNMB3 TAS2R10 NDST3 COQ8B DMP1 P2RY14 AGXT ADCYAP1R1 LILRA6 MATN3 PSMB9 ULBP1 SERPINB2 ZNF556 CCL16 CCN6 MC4R CHST10 CCDC68 TPPP3 FOSL1 MTUS2 HAAO EIF1AY ABCA6 CYP4F11 SERPINA10 CPLX2 CAMK1D FARP2 TSPAN7 HPCAL4 HLA-DRB1 RARRES1 ATP8B3 GNG11 NEB PRTN3 PNMA3 ACSBG2 KCNJ4 PROX1 PDC SETD1A FCN3 IFNA21 RBIS CXCR6 HEYL HMGCS1 DUOX2 PON3 DEFA4 GJA10 SV2C ST8SIA3 IL33R ACOX2 LIN7A CHST7 FMNL1 RLN2 KLRD1 UGT2B17 B3GALT5 MRPL41 GALNT14 KLHL28 H4C4 SLC14A1 HLA-DRA PYCARD SH3BGRL CORO7 HS3ST1 MAGEC2 MSX2 SUGCT RFTN1 SEMA4D TWIST1 ADAM2 ATG16L1 PIK3C2G SERPINE2 TGFA RSPH14 FOLR3 ANKRD34C PRKX CDH22 BMERB1 TNR IL18RAP ATXN3L CD3D HOXB1 CAND2 SGCE UGT8 KRT23 FST CDH10 ZNF132 BTBD18 KRT81 NPPB SERPINB3 FGR PRSS2

Column: 41525_2021_248_MOESM5_ESM.xlsx-CAMP_UP_V1_UP-Ensemble_gene_ID; 41525_2021_248_MOESM5_ESM.xlsx-CAMP_UP_V1_UP-Gene_name
Caption: sets comprised of up- or down-regulated genes in Cluster 2, Cluster 3, and Cluster **4**  Supplementary Data 4
Genes (196): COPZ1 MRPS18A LIMS1 HAX1 HSP90B1 GATD3 EARS2 TGFBI HLA-DRB5 CKMT1A NDEL1 HSPBP1 ZNF367 GMPPA CXCL8 LONP1 LETMD1 MTHFD2 PRIM1 PDIA3 UPP1 NRSN2 DIP2B PMAIP1 ELMO1 PCMTD1 PPIB CYBA FLOT1 KRTAP4-7 CD74 RUVBL1 SCARB1 AATF HMGB2 SNW1 KANSL1 TAF1D NSUN3 FBXO42 P4HB OCIAD1 RPL18A APOBEC3C SAT2 SLC25A5 ATP1A1 CEP41 PEX12 RPN1 ETV5 ARF1 SLC22A17 SLC25A11 ALAS1 CNDP2 SELENBP1 SIL1 SELENOS SMYD5 URM1 RNF41 TRMT61A AZIN1 BSCL2 HDLBP EIF2B3 NDUFS2 PPP1R15A ATP5MC2 RABGGTA OXA1L HSPA9 SEC13 PLCH1 KIAA0040 ECSIT DAP3 NQO2 AHCYL1 WBP1 NDUFB5 HNRNPU SEC61A1 MARS1 MRRF POLR3H STRADA IFITM1 COPE MDH2 C11orf71 AKAP6 IST1 PLSCR1 KANSL3 MAD2L1 SLC35A4 LRR1 CCDC124 NUAK2 RHOT2 FOS METTL17 IFITM3 KAT5 WAPL COG6 ELN CLPTM1 PDE4DIP ZNF385A ANKHD1-EIF4EBP3 ACSL4 UFM1 ATP5F1A AAAS CCL5 SSR3 TNIK VAMP4 DGLUCY TYMP CZIB NME1 AARS1 ATP5F1B IFIT2 MAGOH SDAD1 COL6A3 NFX1 ACO2 BLCAP PIGS CS MYC GPR160 TFPI2 ALDOA SESN2 DDX23 CHST5 ATF4 STAT4 WIPI1 FAHD2A MRPL15 DELE1 ILF2 ZDHHC23 RCHY1 CHAF1A TBC1D15 NLRP1 MAGED1 CMTR1 MT2A RBCK1 PA2G4 TMEM8B TMEM9 IVNS1ABP PYCR2 ZBED5 COX8A ATXN7L3B CRABP1 TMED9 WWP1 GLRX HSPA5 CEBPG CLOCK TRIM2 NDRG2 RAPGEF2 MAEA SPOP TOMM40L WDR24 PRMT1 NT5DC1 CPEB4 ANKRA2 IPO4 MIDN IFRD1 SRPK1 PXK DPM2 TMEM116 TRIM38 CEP250 NDUFV1 DPAGT1

Column: 41525_2021_248_MOESM5_ESM.xlsx-ATF2_UP_V1_DN-Ensemble_gene_ID
Caption: sets comprised of up- or down-regulated genes in Cluster 2, Cluster 3, and Cluster **4**  Supplementary Data 4
Genes (179): PPL GPRC5B FRY MYO1D GOLGA8A AIRE HKDC1 FOS ID4 SVEP1 DENND2D ADORA2B IGFBP2 SLIT3 PDE4DIP NPIPA1 PTGS2 CDK5RAP2 RNASE4 PIP PDPN SLC25A15 NUP58 TGM5 PKP2 BHLHE40 EFEMP1 GUCA1B REV3L CYBRD1 ST6GALNAC2 FMOD FBLN2 CD200 CTH ABCC3 ITIH5 KCND2 ARNT2 COMP SHOX2 PNMA2 SMAD6 PLS1 PER3 CFH IRS2 SGCG STON1 ZNF652 VCAM1 PTGFR PELI2 HAPLN1 CSGALNACT1 ITGBL1 ARHGEF3 UBXN2B TREM1 PC TOP3B LIMCH1 POGZ DRC9 PLSCR4 EDIL3 SPINT2 GALNT12 CYP1B1 IL33 SNCAIP IL1RAP ADA2 PTGIS HEXIM1 CCN4 CCP110 PLA2G2A CCK CCL2 GLRA2 HMG20A ACACA SDC3 GAS1 DEPP1 KLRK1 PIGN PLA2G4A GPRC5C DNAJC12 SLC39A8 CELF2 JUP CDH13 DENND4C DGKD SCRG1 FGF9 ACVR2A RPS6KB1 PLN ROR1 ZC3H12A NPPB EDNRA TCF21 EIF2AK3 ANXA10 EVC RBL2 CD1B CA9 PDLIM3 SCD MN1 GCH1 MYH3 NFIB MRPL44 ERAP2 BHMT GSR PPP4R2 CEMIP PCSK7 PLEK2 SPRR2B ADAM15 PTER ERO1A SLC24A3 PID1 TAF1C CD302 SERPINA3 SP1 SLC25A28 HOXB2 MFAP4 AFF1 CRLF1 KEL STXBP2 GPR37 PLAAT3 RAB11FIP1 CXCL12 PIM1 VTN PTX3 ABCA8 SLCO4A1 KCTD12 CCL11 C1RL ZNF432 CHI3L1 TPD52 SFRP4 KCNJ2 AADAC ZSCAN31 IL1R1 ATP8B4 HS2ST1 SERPINB9 TNFRSF11B PISD S100A3 RARRES1 KLHL21 FGF7 SIK1 CFB GASK1B SLC12A8 COXFA4L2 CD68

Column: 41525_2021_248_MOESM5_ESM.xlsx-ATF2_UP_V1_DN-Gene_name
Caption: sets comprised of up- or down-regulated genes in Cluster 2, Cluster 3, and Cluster **4**  Supplementary Data 4
Genes (180): PKP2 HKDC1 MFAP4 CFB KCNJ2 MYH3 FRY PTGIS ANXA10 ACACA GSTT1 TGM5 JUP PTER GOLGA8A CFH ABCC3 HAPLN1 PTGS2 CYBRD1 GPR37 CYP1B1 IL1R1 PDLIM3 SLC25A28 SIK1 PLA2G2A CCK CDK5RAP2 TCF21 PIP RNASE4 NUP58 CA9 LIMCH1 ITIH5 GCH1 CCL2 SP1 PIM1 CCP110 ST6GALNAC2 IL33 VTN ROR1 ARHGEF3 ZNF652 SERPINB9 MYO1D SPINT2 GALNT12 AIRE MN1 ZSCAN31 TAF1C ADORA2B PLA2G4A COXFA4L2 SLC12A8 EDNRA CRLF1 KCND2 PPL BHLHE40 PLS1 SLC24A3 AFF1 SMAD6 PLAAT3 SDC3 C1RL ERO1A SPRR2B CD302 DENND4C CD1B PLEK2 HS2ST1 NPIPA1 EVC GASK1B PPP4R2 CHI3L1 STON1 FMOD KCTD12 PDPN KLRK1 SCD ATP8B4 DNAJC12 FBLN2 SLC25A15 TPD52 NPPB GAS1 ABCA8 ERAP2 DENND2D IGFBP2 RPS6KB1 DEPP1 CD200 DGKD SCRG1 PNMA2 STXBP2 EDIL3 TNFRSF11B HMG20A RAB11FIP1 SLIT3 SLC39A8 ARNT2 ITGBL1 ZNF432 CELF2 S100A3 CXCL12 DRC9 PIGN SNCAIP RARRES1 IL1RAP TOP3B ADAM15 PLSCR4 SFRP4 ADA2 SLCO4A1 FOS HOXB2 SHOX2 FGF9 EIF2AK3 POGZ EFEMP1 PTGFR UBXN2B KEL ID4 PC BHMT SVEP1 TREM1 AADAC CD68 PCSK7 IRS2 GPRC5B REV3L PLN GPRC5C NFIB PDE4DIP SERPINA3 GSR CDH13 SGCG GLRA2 CCN4 MRPL44 PID1 ACVR2A VCAM1 PER3 HEXIM1 FGF7 CEMIP PISD CTH ZC3H12A PTX3 CCL11 PELI2 KLHL21 CSGALNACT1 GUCA1B COMP RBL2

Column: 41525_2021_248_MOESM5_ESM.xlsx-RAF_UP_V1_DN-Ensemble_gene_ID; 41525_2021_248_MOESM5_ESM.xlsx-RAF_UP_V1_DN-Gene_name
Caption: sets comprised of up- or down-regulated genes in Cluster 2, Cluster 3, and Cluster **4**  Supplementary Data 4
Genes (191): CPE H4C8 TGFB2 TMPRSS3 PLCB1 PDGFRL BMERB1 PLS1 VAV3 ROBO1 TSC22D3 SHROOM2 GPD2 ADGRG1 MXI1 CCDC6 TFAP2A SOX9 B3GALNT1 SH3BGRL LPGAT1 MYO1B TBC1D30 IRS1 PKP4 NPY1R GREB1 PLK2 KYNU FTO MYO10 S100A14 RND3 DDIT4 GPC4 LIN7C BTBD3 SOX4 TFPI CRABP1 TBC1D16 INPP5F PMAIP1 PLCB4 ID2 SNAP23 PTBP2 MED13L DKK1 PDZK1 STC2 SLC1A1 GFRA1 MPDZ EIF2S3 RASGRP1 CASK TCN1 IGFBP4 DLG5 AOPEP CHST15 ELOVL2 IGF1R BCL2 MGP TSPAN3 IRX5 JMJD1C ALCAM WASF3 GDAP1 CA12 PMP22 ENAH CALB2 ZNF32 PPM1E OSR2 MDK KITLG TTC39A TMEM268 SIDT1 SLC24A3 PGR FOS SMAD7 PALLD MYB GAPVD1 SLC7A2 PCSK6 COL9A3 MICB CCDC22 TFF1 SLC6A14 SDC2 ARNT2 TGIF2 FANCF INPP4B FAM234B CAV1 ABAT PDCD4 GHR TM4SF1 CTNNAL1 CSTF2T DLC1 SLC16A1 MYBL1 SERPINA3 SHQ1 RHOBTB3 LRIG1 ACKR3 SELENBP1 SOX3 SYTL2 AUTS2 CRYBG1 OSTM1 PPP1R3C ABLIM1 ELAPOR1 HSPB8 EGR3 CLIC3 CCDC170 GPATCH2 TRPS1 BAG3 EPB41L4B GALC RRN3 FTSJ1 FRAT2 PCGF3 CRNKL1 ARL3 CSTA SLC39A8 BAMBI MYLK GULP1 BTG3 MAFB SATB2 CCND1 IGFBP2 CELSR2 EFNB2 FAM216A NEDD4L JAK2 CBFA2T3 THADA APBB2 ARMC9 MSMB SPIN1 DNAJC12 MEGF9 IGFBP5 TFF3 DIDO1 MINPP1 UGDH ZHX2 SLC19A2 PXDN SGCG IL24 GPER1 AGR2 SCUBE2 IFT57 ASCL1 ID1 CALCR ABCA12 TCF12 KDM6A CCN5 EPB41L2 ZBTB10 PDK3 GTF2I

Column: 41525_2021_248_MOESM5_ESM.xlsx-ERBB2_UP_V1_UP-Ensemble_gene_ID; 41525_2021_248_MOESM5_ESM.xlsx-ERBB2_UP_V1_UP-Gene_name
Caption: sets comprised of up- or down-regulated genes in Cluster 2, Cluster 3, and Cluster **4**  Supplementary Data 4
Genes (186): CAMK2N1 PTMS UROS SERPINA1 HEY1 SLC12A2 EPB41L4A DRAM1 DBNDD2 SCCPDH SERHL2 SLC2A10 BCL3 VEGFB PGPEP1 BNIP3L MAPRE3 CEACAM6 TTC9 ACHE CSTA ARNT2 UPK1A SPTBN2 TNFRSF21 SEPTIN10 SOX9 MGAT4A LMO3 FAM174B PARM1 MSX2 CXCL8 GALNT12 PCDH8 CXADR CXCR4 PTOV1 ASPH SAT1 CHST11 ENO2 LOXL1 SGPP1 GDF15 CAST PACS1 BCAM NME4 CEACAM5 PTGER4 VIPR1 PAPSS2 ATXN1 GAMT ST8SIA4 EPHX1 LIMCH1 KCNN4 CYP1B1 NNT EDN1 KRT81 RAB5C MYO1D PLEKHB1 GABBR2 CADPS2 DHRS7B DUSP4 KMO MUC1 CAPN2 ABCG1 PCSK1N PDE4B FGF13 CRLF1 APH1B TENT5C ULBP2 SLC9A6 ITGB6 PTPRU RPRM PCDH1 ETV5 MVD PACSIN3 NHERF2 ABCC3 S100P MALL HSPA2 B3GALT4 ANKMY2 EPAS1 AQP3 MIA3 CEMIP APLP1 PPP1R3C AKR1B10 CNOT8 PLPP1 THEM6 ALDOC ZNF365 RFTN1 S100A6 PTPRE LRP5 BMPR1B PDE4D KIAA0513 CYP1A1 SDCBP FADS2 ANGPTL4 IL1R1 GUCY1A1 ZNF467 EGLN3 AKR1C2 CSGALNACT1 NDRG1 UPK2 DNAJC4 ANXA6 MPI RRAGD WIPI1 DAB2 KCNMA1 UPK3B PLPP2 ALDH4A1 HSD17B11 CREB3L2 TNFRSF11B NIBAN1 NOTCH3 PNRC1 C1orf115 MPZL2 ATP6V0A4 TCEA2 ITGB4 VTCN1 DOCK10 BCL6 NPC2 TSPAN1 CAPN5 APOBEC3B GUCY1B1 FGFR4 VWA1 PRPS1 CLMN BACE2 ST6GALNAC2 VASP MAOA CA8 TNNT1 TPK1 GDPD3 HOXB7 METRN GRAMD2B DUSP6 SCAMP4 GBF1 SLC6A6 OPN3 GNAI2 LAMB2 MXRA7 P4HA2 SH3GLB2 CDS2 KRT7 FMO5 SPAG4 TBC1D8

Column: 41525_2021_248_MOESM5_ESM.xlsx-P53_DN_V1_UP-Ensemble_gene_ID
Caption: sets comprised of up- or down-regulated genes in Cluster 2, Cluster 3, and Cluster **4**  Supplementary Data 4
Genes (189): TACSTD2 ZNF799 IGFBP6 COL13A1 ANKRD1 LRIG1 CAMK1 SCRN1 BCAR3 SPRY2 TOX3 CTNNBIP1 LOXL1 CAND2 CDH13 CLIP3 NR2F1 NKX2-1 PRSS2 AGR2 CXADR CAT OIP5 PTK7 FBLN2 ANXA1 NR2F2 GLUL ENPP4 CDC50B MAFF LHFPL2 SMAD6 MSLN CEACAM6 KHDRBS3 MISP RAMP1 CDKN2D KRT15 LRRC42 COL1A2 DKK1 YAP1 ITGA2 CRYBG1 SOX9 MEST BMP4 TSPAN8 ELF4 ZNF185 EPCAM SH3GLB1 CNN3 EFNB2 PPARG TPBG TJP2 PRDX2 CORO2A RABGAP1L REEP2 CNR1 KLK10 INPP1 TGFBI CFB SYNJ2 MYCL IFI27 VASP SMAGP LZTS3 HDAC9 SUN1 MEIS2 C4BPB AUTS2 SCG2 PPL USP1 CST6 UNC13B LSR SPINT2 SLIT2 UCHL1 ZNF160 ME3 S100P THOC1 SAP30 PTPRH CLTCL1 MMP1 PLAU PLCE1 PODXL MYOF PITX1 VIPR1 CTAG2 EDIL3 FYN BCL10 LPCAT4 KAT5 DAAM1 COL17A1 CCN1 H2AC8 ASS1 GRIK2 ITGB4 AMPH CLDN3 SDC4 UQCRH RBP1 KLK1 KRT19 CDH11 KLF5 LAMB2 ADM SULF1 MARCKS GP1BB MTAP DMD TUBA4A FOXN3 BIRC2 EFEMP1 NDC80 AHR SCNN1A ZNF44 GPSM2 NEBL EGFR CD9 CD24 SLC16A2 APBB2 ADORA2B CEMIP CALB1 ZNF415 F3 CPE FHL2 NMNAT2 CHKA RNF11 IL18 PPARD RP2 MARK2 KRT18 UGT8 ZNF165 INHBB CDKN2A PTN LAMP3 G0S2 NMU CRIM1 AZGP1 OLFML2A AREG AXL RNASE4 IRF1 RRAS2 DSC2 ARL4A PRSS3 MAP3K5 EXPH5 SERPINB5 DSP DHRS3 LTBP1 COL3A1 YES1 HAPLN1

Column: 41525_2021_248_MOESM5_ESM.xlsx-P53_DN_V1_UP-Gene_name
Caption: sets comprised of up- or down-regulated genes in Cluster 2, Cluster 3, and Cluster **4**  Supplementary Data 4
Genes (190): GRIK2 ENPP4 USP1 BCAR3 KRT19 MAP3K5 CLIP3 MARK2 MARCKS DSP VASP CNN3 CLDN3 CPE COL1A2 TJP2 RABGAP1L SPINT2 CDC50B CAT HDAC9 COL3A1 REEP2 MAFF MYOF CTAG2 ZNF165 PTK7 LHFPL2 SH3GLB1 EDIL3 LTBP1 KLK1 SMAD6 THOC1 CAMK1 ANXA1 MISP SLC16A2 SCRN1 SPRY2 PLAU ZNF160 OIP5 BIRC2 LPCAT4 TPBG SCG2 GLUL RP2 ITGB4 CD24 UGT8 S100P CD9 SAP30 MTAP EGFR CAND2 SOX9 CEMIP CHKA SERPINB5 PPL COL17A1 LRRC42 DSC2 IGFBP6 APBB2 ADM DKK1 NMU OLFML2A FHL2 ZNF415 SDC4 KAT5 KLK10 SULF1 INHBB AMPH AXL INPP1 CRIM1 GP1BB AREG IRF1 RAMP1 PRSS3 CDKN2A MMP1 FOXN3 UNC13B KHDRBS3 DAAM1 PITX1 FYN PPARD ADORA2B COL13A1 MYCL CALB1 ME3 CDKN2D DMD GPSM2 VIPR1 MEST UQCRH SCNN1A LAMB2 CNR1 FBLN2 SLIT2 GSTT1 AGR2 RNF11 LAMP3 CDH13 ZNF44 AZGP1 PRDX2 CEACAM6 LZTS3 IFI27 TGFBI KLF5 EFEMP1 CTNNBIP1 BMP4 G0S2 CLTCL1 HAPLN1 CXADR F3 PRSS2 CRYBG1 BCL10 ZNF185 YES1 EPCAM LRIG1 TACSTD2 NKX2-1 ARL4A CFB UCHL1 RNASE4 NR2F1 PODXL KRT15 RRAS2 PLCE1 TSPAN8 NDC80 IL18 SYNJ2 NMNAT2 NR2F2 LOXL1 EXPH5 ZNF799 C4BPB CST6 AUTS2 ELF4 ASS1 CORO2A H2AC8 YAP1 PTN CCN1 SMAGP DHRS3 AHR MSLN ANKRD1 CDH11 RBP1 TUBA4A LSR TOX3 NEBL EFNB2 MEIS2 SUN1 ITGA2 PTPRH PPARG KRT18

Column: 41525_2021_248_MOESM5_ESM.xlsx-ESC_V6_5_UP_EARLY_V1_DN-Ensemble_gene_ID; 41525_2021_248_MOESM5_ESM.xlsx-ESC_V6_5_UP_EARLY_V1_DN-Gene_name
Caption: sets comprised of up- or down-regulated genes in Cluster 2, Cluster 3, and Cluster **4**  Supplementary Data 4
Genes (159): AHNAK IGFBP3 CIZ1 TGM1 C3orf70 EMP1 CLMB TBXT PNRC2 TUBB6 GSN SLC8A3 B4GALT7 SFN KLF4 SERPINE1 GASK1B CD44 ANXA3 COL4A1 KCNA1 FBXO6 GBX2 CCN1 GJB5 CALML4 ANXA1 GAP43 TIMP2 TGFB1I1 CACNA1E CD37 FBLN2 KIT MYO7B HES7 FHL2 COL4A2 RASSF8 CADPS FBXO28 BCL3 CAMK4 COL3A1 NAB2 ESRRA AXL PRCC KIF18A APP CALD1 BAG5 TRIM54 LAMA1 SMARCD3 UTS2 COL1A2 GSTP1 CCDC80 TTYH2 CAVIN2 COL11A1 BCAN SNTG1 UBD NUPR1 TAGLN BGN PLAU CMTM7 IGFBP7 CAV1 SCARA3 ZBTB32 PMP22 PBX1 ANXA5 CRY2 GPX2 SERPINF2 B2M LOX TSHZ2 VAC14 SLC41A3 CPE STARD8 ABCA2 AEBP1 CSRP1 FZD5 SULT1E1 C16orf89 S100A4 LOXL1 MOGAT2 DSP CAVIN1 ABCA7 MRAS NID1 GYS1 DEGS2 LTBP3 ZFP36L1 CCDC34 BMP4 SP5 SPINK1 ANXA2 CDC42EP1 PCOLCE FGF2 ACTA1 S100A6 MGP PLCL2 PKD1L3 AQP3 TNC SLC5A5 KLK10 SERPINF1 CAPN2 PTGR3 PARVA HTRA1 SLC39A1 TFEB TNFRSF12A FAP BHLHE40 TM4SF1 KLK11 LBP DDHD1 FGF17 NTN1 JUNB SOCS3 MAPK13 GJB3 WSB1 F2RL1 LAMC2 CCN2 YES1 INHBB CFB INHBA GBP2 ALCAM COL1A1 ALX3 CARD14 HBEGF IGF2 COL16A1 ADAM21

Column: 41525_2021_248_MOESM5_ESM.xlsx-PRC2_EZH2_UP_V1_DN-Ensemble_gene_ID
Caption: sets comprised of up- or down-regulated genes in Cluster 2, Cluster 3, and Cluster **4**  Supplementary Data 4
Genes (185): LRRC61 PRIM1 HELLS LRRC32 MTCL2 HP1BP3 MYT1L PILRB ACTC1 CASC3 CDH17 H3C7 CHM NCAPH ELL2 SOAT2 LEMD3 FCN3 KIF4A PAGE4 PUS7 KLHL11 NPAS1 THOP1 SLC7A2 GNA15 GTPBP4 DCSTAMP NUP43 RDH5 NUP37 DDHD2 SCN3A ZNF446 CD320 CDC45 OXTR TACC3 KCTD2 OCEL1 CORO1A DEPDC5 EXOSC8 BARX1 GRM4 TOX TPD52L1 MED18 HAS2 OXNAD1 PCYT1B NFIB LMNB1 SLC2A6 NGF PITX1 GNB1L MEFV PEAK1 DDB2 FOSL2 PTPRD LRP12 CYP3A7 COQ8B PLN PAN2 PLCD1 SLC16A10 OLFML2B THBS2 MST1R DOC2B TNFSF11 DNMT3L BCCIP RPS6KA6 IFIT1 UTF1 AGTR1 VPS37B CGA POLR3G INHBB GUCY1A2 CDT1 SKP2 APLP1 DSCC1 RAD54L DEPDC1 LBR HMMR SYT11 LMOD1 TTK MYBL2 XRCC3 GJC2 CACNA2D2 IQCC HOXD11 GAS1 PRSS1 HCFC1R1 ETS1 LRRC20 NR6A1 TRPM4 HMOX1 MS4A12 MRPS18B CPEB1 CDC25A HBD IL17RB DPY19L4 HJURP CYB5B FOXN3 BUB1 CNGB3 FUT7 LINS1 ATP4B WDR76 TBC1D2 PSRC1 SULF1 MIS18BP1 MCM2 MCM10 PNOC NLGN1 TFAM METTL16 CENPF LGALS7 ELP6 SPAG11A MPIG6B EPHX2 HAUS5 MXD3 ZNF219 PCK2 CRYBG2 LIN7A KNTC1 RNF19A GLRA2 CENPU ADAMTS5 GALR3 PSPH CEBPE KIF15 CAMK4 MSH5 NPR3 CXCL12 KCND1 SYP FKBP6 HOXA10 DEF6 AURKB ZNF574 SLC8A1 FKBP5 NMBR INO80D ATG16L1 KCNS1 LPGAT1 DLGAP5 ECT2 OIP5 RFC4 AFF3 NFE2 SYN1 KRT81 DNA2 EZH2

Column: 41525_2021_248_MOESM5_ESM.xlsx-PRC2_EZH2_UP_V1_DN-Gene_name
Caption: sets comprised of up- or down-regulated genes in Cluster 2, Cluster 3, and Cluster **4**  Supplementary Data 4
Genes (186): FKBP5 MCM10 ELP6 DEPDC1 DEPDC5 KIF15 GNB1L PEAK1 TOX OCEL1 NCAPH DOC2B ELL2 NR6A1 RPS6KA6 PRIM1 CGA SOAT2 PNOC LRP12 KCTD2 OLFML2B LIN7A WDR76 ZNF219 ZNF446 MPIG6B CENPF PAGE4 LINS1 TACC3 CDT1 MED18 ECT2 SYT11 HOXD11 GAS1 RFC4 MST1R DPY19L4 BCCIP PSRC1 NFE2 CYP3A7 DCSTAMP CRYBG2 NGF MYBL2 SYN1 CASC3 IFIT1 PSPH TBC1D2 KCNS1 MCM2 RDH5 PITX1 PLN FOXN3 SLC2A6 NUP43 ACTC1 CDC25A SLC8A1 DSCC1 DLGAP5 GTPBP4 PUS7 GNA15 PCYT1B ATP4B FCN3 H3C7 GJC2 ZNF574 KNTC1 CDH17 OIP5 PLCD1 HJURP MRPS18B LEMD3 CORO1A MIS18BP1 NMBR LPGAT1 IL17RB TRPM4 MS4A12 METTL16 PAN2 FOSL2 GALR3 CNGB3 GRM4 CYB5B HP1BP3 HMMR PCK2 TTK BUB1 PRSS1 GUCY1A2 LRRC32 DNMT3L MEFV SYP TPD52L1 EZH2 KRT81 CAMK4 NUP37 AFF3 HMOX1 ETS1 ADAMTS5 CPEB1 KIF4A PTPRD LRRC61 INO80D XRCC3 APLP1 FUT7 HAS2 CEBPE NLGN1 GLRA2 KLHL11 AGTR1 SLC7A2 MTCL2 FKBP6 IQCC MYT1L CXCL12 LBR SIGLEC5 LGALS7 RNF19A NFIB CACNA2D2 CENPU OXNAD1 CDC45 HAUS5 NPR3 SLC16A10 EXOSC8 DEF6 THBS2 MSH5 SCN3A COQ8B TNFSF11 SKP2 HCFC1R1 THOP1 NPAS1 AURKB VPS37B LMNB1 CD320 HBD PILRB INHBB HOXA10 POLR3G DDHD2 KCND1 DDB2 SULF1 UTF1 BARX1 EPHX2 ATG16L1 DNA2 HELLS LRRC20 TFAM LMOD1 SPAG11A RAD54L OXTR CHM MXD3

Column: 41525_2021_248_MOESM5_ESM.xlsx-VEGF_A_UP_V1_DN-Ensemble_gene_ID
Caption: sets comprised of up- or down-regulated genes in Cluster 2, Cluster 3, and Cluster **4**  Supplementary Data 4
Genes (190): BAZ1A TRMU PNN LRRC17 CEP131 AMD1 HMMR NCOA3 DHFR MAP3K7 CCNB1 MACIR CCNH MMRN1 CACNA2D1 THOC2 UGP2 IPO5 CENPE SEL1L ZNF253 AIMP1 SLC30A9 LMNB1 H2BC15 IL6 MMP14 PRPF40A MT1X RGS4 EPM2AIP1 KIF23 TMPO MFAP3 CDC27 RRS1 GPR4 SERPINB2 CCL23 PAPOLA CDKN3 SKIC3 ADAM9 UCHL3 SMC4 UFL1 KIF22 GPR37 POP1 CHM MRPL19 BAK1 ANGPT2 CSE1L STEAP1 MAPK6 AASS CYB561D2 SLC4A7 PLCL1 RGS2 NUDT21 NDC80 RIF1 DHX29 ATP13A3 SPTLC2 GATA6 DNAJC13 RRM2 CD8B DLGAP5 RASA2 CDC45 KLF9 PGAP1 MEST TNP1 BIRC5 CEBPZ NR2F1 KIF11 ACADM SLC7A2 ZC3H15 TFAM USP13 DBF4 PSD3 CENPA MKLN1 CCNE1 MBD4 CNTFR NRP1 RAP1A CTNNAL1 MAD2L1 VEGFC RPGR DDX21 MCM4 SAT1 RECQL B4GALT5 SETBP1 ITGB3 SACS TMEM259 RAB3B MPHOSPH6 PPIG PRMT3 RP2 FLT1 ATIC BUB1 AMPH PTPRD YES1 PCDH7 PRKACB TTK PTPRE SCAF11 PHKA1 OSTF1 CKS2 HIRA ASPH LRP8 GABBR2 NBN CCDC86 MAFK ROM1 CPA3 NOC2L NUP155 CBL IL33R EIF2S3 BCLAF1 NEK7 UAP1 LRRFIP1 MYO5A VRK1 TRIM25 ARHGAP29 ARMC6 CEP170 CCNB2 ATP8B3 PNO1 TRAPPC8 CRYZ BCL10 TGFBI ORC2 CDC42EP2 FKBP5 SULT1B1 RDH11 MDN1 ITGA2 DKK1 PLK4 INHBB EXO1 AQP8 RFC4 TWF1 ACE BUB1B PUM3 POP5 MAP1B XRCC4 NUP50 ADTRP RGS5 RNF6 RND3 SPAG5 TLE3 ZNF124 RRP12 FABP4 TSPAN8
